Paper: PMC11228740
Gene lists read by software from the paper's tables and supplementary files (Rummagene). Names were converted to human gene symbols, whatever the organism studied; row order is not kept.

Column: jtd-16-06-3967.nxml-Table_2-mRNA
Genes (11): ATF3 MMACHC BCAT1 GLUL PSMC6 RPL37 SLC6A15 TARS2 BECN1 HGD EEFSEC

Column: jtd-16-06-3967.nxml-Table_3-mRNA
Genes (14): SAT1 RRAGB BCAT1 GLUL HGD PAH RPL37 PKHD1 MMACHC PSMC6 TARS2 RPL17 BECN1 SLC6A15
